Gene lists read by software from the paper's tables and supplementary files (Rummagene). Names were converted to human gene symbols, whatever the organism studied; row order is not kept.

Genes (10): ACTC1, IFI30, IFI6, ISG15, MX1, MX2, OAS1, PSMB8, SECTM1, SIGLEC1
Column: v1.xml-Table_1-NT

Genes (10): CMPK2, HERC6, IFI27, IFI6, ISG15, MX1, MX2, OAS1, OAS3, RSAD2
Column: v1.xml-Table_1-Anti-NXP2

Genes (10): CHRM4, COL11A2, COX6B2, IFI6, ISG15, KCNJ4, MADCAM1, MX1, SCRT1, SPIB
Column: v1.xml-Table_1-AS_Jo1

Genes (8): HERC5, IFI6, IFIT2, ISG15, KLHDC7B, MX1, OAS3, RSAD2
Column: v1.xml-Table_1-Anti-HMGCR

Genes (9): ACOT9, AGPAT2, DNAH1, FRA10AC1, ISG15, POU5F1B, RRP7A, USP5, ZFHX2
Column: v1.xml-Table_1-Unnamed_12

Genes (10): DHX58, HELZ2, HERC6, IFI44, IFI6, ISG15, MX1, MX2, RSAD2, SUSD2
Column: v1.xml-Table_1-Unnamed_15

Genes (8): ALPL, ARK2C, CAMK1G, EGR4, IL33R, PBDC1, SAA1, SPP1
Column: v1.xml-Table_1-Unnamed_18

Genes (9): AHNAK, CRYBG3, DENND11, FCRL6, GBP6, ISG15, MACF1, MYH4, PPM1L
Column: v1.xml-Table_1-Unnamed_21

Genes (10): CMPK2, IFI27, IFI44L, IFI6, ISG15, KLHDC7B, MX1, RIGI, RSAD2, ZBP1
Column: v1.xml-Table_1-Unnamed_24

Genes (10): CMPK2, IFI44, IFI44L, IFI6, ISG15, KLHDC7B, MX1, OAS2, OAS3, RSAD2
Column: v1.xml-Table_1-Unnamed_27

Genes (10): IFI27, IFI6, IFIT2, IRF9, ISG15, NDUFS2, RIGI, RSAD2, STAT1, ZNFX1
Column: v1.xml-Table_1-Unnamed_30

Genes (9): ACTC1, ANKRD1, CCDC3, MYBPH, NREP, PLEKHO1, SAA1, SAA2, SOCS3
Column: v1.xml-Table_3-NT

Genes (10): CDKN1A, CYB5R3, H2AC18, IFI6, IGFN1, ISG15, MCU, MX1, PLAAT4, TUBA1A
Column: v1.xml-Table_3-DM

Genes (9): ANKRD28, CAMK1G, CAPN6, CXCL8, CXCL9, EGR4, NT5C3A, PROK2, RAB13
Column: v1.xml-Table_3-AS

Genes (9): CCL13, CFAP126, COQ10A, DBNDD1, JCHAIN, MYH4, NT5C1A, S100A9, ZNF106
Column: v1.xml-Table_3-IBM

Genes (9): COL3A1, H2BC5, IGLL5, ISG15, KLF10, MYBPH, MYH8, PSMB9, STAT1
Column: v1.xml-Table_3-IMNM

Genes (10): CMPK2, IFI6, IFITM1, IRF9, ISG15, MX1, MX2, OAS1, OAS3, RSAD2
Column: v1.xml-Table_4-DM_All

Genes (10): CMPK2, IFI6, ISG15, KLHDC7B, LY6E, MX1, MX2, OAS1, OAS3, RSAD2
Column: v1.xml-Table_4-Anti-MDA5

Genes (10): HERC5, IFI6, IFIT2, ISG15, KLHDC7B, MX1, MX2, OAS1, OAS3, RSAD2
Column: v1.xml-Table_4-IBM

Genes (9): ACP5, IFI27, IFI35, IFI6, ISG15, PSMB8, SECTM1, ZBP1, ZFHX2
Column: v1.xml-Table_4-Anti-SRP

Genes (10): DHX58, IFI44, IFI6, IFITM1, ISG15, MX1, MX2, OAS1, RSAD2, TYMP
Column: v1.xml-Table_4-Unnamed_12

Genes (10): ACTC1, GADD45A, GBP1, GBP2, IFI30, MYH3, NNMT, PSMB8, SAA1, SIK1
Column: v1.xml-Table_4-Unnamed_15

Genes (10): BIRC3, CCL13, CD8A, GBP1, GBP2, GBP5, HLA-DOA, HLA-DQA1, ITGAL, PSMB8
Column: v1.xml-Table_4-Unnamed_18

Genes (10): ACTC1, ANKRD1, CHRNA1, DCLK1, IFITM10, KRT80, MYH3, SERPINA3, TNC, TNNT2
Column: v1.xml-Table_4-Unnamed_21

Genes (10): ACTC1, ANKRD1, CHRNA1, CSPG4, IFITM10, KRT80, MYH3, SERPINA3, TNC, TNNT2
Column: v1.xml-Table_4-Unnamed_24

Genes (10): ACTC1, CHRNA1, DCLK1, HP, IFITM10, KRT80, RUNX1, SERPINA3, TNC, TNNT2
Column: v1.xml-Table_4-Unnamed_27

Paper: PMC10461844
